Gene lists read by software from the paper's tables and supplementary files (Rummagene). Names were converted to human gene symbols, whatever the organism studied; row order is not kept.

Genes (62): AXIN1 CCL23 CSF1 FGF19 IL12B KITLG CCL4 IL6 CCL19 DNER CCL28 IFNG MMP10 IL17C CD6 VEGFA TNFRSF11B SIRT2 OSM CCL8 LIFR S100A12 TGFA CCL25 IL7 TNFSF10 TNF CD5 TNFSF11 CXCL9 ADA IL10RB NTF3 TNFSF14 IL17A CXCL10 CDCP1 CCL2 CXCL5 CD40 CXCL6 TNFSF12 CCL11 CCL3 CCL20 STAMBP CXCL1 LTA SULT1A1 HGF SLAMF1 IL18 CXCL11 CCL13 CD274 CD8A CD244 CXCL8 TNFRSF9 CST5 IL10 CX3CL1
Column: MSB-17-e10459-s015.xlsx-Dataset_EV11-Unnamed_0; MSB-17-e10459-s002.xlsx-Dataset_EV14-Unnamed_0; MSB-17-e10459-s019.xlsx-Day70_vs_Day0-Proteins; MSB-17-e10459-s019.xlsx-Day14_vs_Day0-Proteins
Caption: and OSM levels are negatively correlated with carnitine and serine levels (Fig 4B, Dataset **EV11**)  Dataset EV11  Click here for additional data file

Genes (77): IL18 CCL11 IL10RA SLAMF1 CXCL6 CCL25 CCL19 TNFRSF11B IL7 CXCL5 NGF CCL23 LIF CCL13 LIFR CD8A CD6 CXCL11 TNF CD244 CCL20 IL5 TNFSF11 IFNG CD274 CXCL8 NRTN NTF3 TGFA CCL8 IL6 IL10 IL13 CST5 TNFSF10 CD40 IL2 STAMBP CX3CL1 CSF1 TNFSF14 IL10RB CCL7 CXCL1 HGF MMP10 TNFRSF9 ADA CXCL9 IL17C KITLG CDCP1 DNER TSLP S100A12 FGF19 CCL4 IL2RB IL4 IL12B GDNF CCL2 AXIN1 IL33 IL20RA LTA VEGFA SULT1A1 CXCL10 ARTN TNFSF12 OSM IL17A CCL3 CCL28 SIRT2 CD5
Column: MSB-17-e10459-s014.xlsx-LOD-Assay
Caption: with missing values in more than 50% of samples, 72 proteins were analyzed (Dataset **EV9**)  Dataset EV9  Click here for additional data file

Paper: PMC8724764
